Paper: PMC11291976
Source: Rummagene, which extracts columns of genes from supplementary tables. Genes are given as human symbols even where the study used another organism, and not in the table's order.

Column: 41423_2024_1195_MOESM10_ESM.pdf-0-Protein
Genes (45): ADAMTS15 ALPP ANGPTL4 ANPEP ANXA2 BSG CCN1 CD109 CD63 CDCP1 CEACAM19 CKAP4 COL18A1 CRIM1 CST5 EDIL3 EGFR ENG EPCAM EPHA2 EPHB4 F3 F7 HSPG2 ICAM1 IL13 IST1 ITGA2 ITGA5 ITGAV ITGB5 LAMA4 NRP1 NT5E PDGFB PXN SUSD2 SYT1 TFPI TGFBI THY1 TINAGL1 TNC TNFAIP8 VWA1

Column: 41423_2024_1195_MOESM10_ESM.pdf-1-CD59
Genes (48): ACP6 AKAP12 ARHGEF5 CA2 CA9 CD86 CDH1 CTRL CXADR CYB5R2 ENAH ERBB2 FAS FGFBP1 GCG GLIPR1 HEG1 ITGB1 ITGB1BP2 KIAA1549 KLK14 KRT18 KRT19 LGALS3 LGALS3BP LTBP2 LTBP3 LXN MATN2 MCAM MFGE8 MILR1 MITD1 MXRA8 OCLN PCSK7 PDGFA PDIA5 PER3 PODXL PPL SERPINA12 SERPINE1 SLC16A1 SPINT2 SPRR3 TNFRSF10B VIM

Column: 41423_2024_1195_MOESM10_ESM.pdf-2-CA13
Genes (45): ADGRG2 AGT AK2 ANXA4 ATP6V1G2 BAIAP2 BTLA CA14 CD2AP CD40 CEP112 CHMP6 COL9A2 CSPG4 DIABLO DSG3 EPB41L5 EZR HDGF IGFBP1 JUN KYAT1 LAT2 LONP1 LYPD8 MAG NBN NOTCH2 NUMB PADI2 PLSCR3 PPY PSIP1 SCAMP3 SLAMF7 SNAP23 STOML2 TAGLN3 TNFAIP2 TNFRSF10A TNPO1 VAMP8 VNN1 WASL YES1

Column: 41423_2024_1195_MOESM10_ESM.pdf-3-OSCAR
Genes (49): AHSP AKR1B1 C19orf12 C9 CCN5 CD164 CD274 CD302 CD58 CEP20 CEP290 CSRP3 CTSL EFHD1 EIF4G3 FHIT FOLR1 GRPEL1 GUSB LAG3 LAMP1 LATS1 LILRB1 LPL LY75 MTR NIT2 NLGN1 OSMR PDCD6 PINLYP PNMA2 PPP1R2 PRKAR1A PTS RALY RBKS RGCC RGMA SEMA4C SORT1 STK4 TCOF1 TGOLN2 THBD TNFSF12 TP53I3 YJU2 ZCCHC8

Column: 41423_2024_1195_MOESM10_ESM.pdf-4-NUDT16
Genes (48): ACY3 ADGRE5 APOE CD14 CD69 CHI3L1 CIT CLPS COL28A1 CPM EIF4B EIF4G1 EPS8L2 ERMAP FDX1 GOT1 HMOX1 HNMT KLK6 LACTB2 LAP3 LBR LRP1 LRP11 LRRC25 MGLL MYDGF NACC1 NAGPA NDRG1 NMNAT1 PPP1R14A PRKAR2A PTPRF QDPR RBM19 SART1 SAXO6 SCARB1 SERPINB8 SETMAR SIGLEC7 SLC1A4 SPINT3 STX4 TIMM8A TPR UFD1

Column: 41423_2024_1195_MOESM10_ESM.pdf-5-AXL
Genes (49): AKR1B10 ANXA1 BTN2A1 CCL5 CDA CDH3 CDKN1A CEND1 COL6A3 DFFA EIF4EBP1 ELOA ELOB ENPP7 FABP2 GCHFR GET3 IFNL2 IL1A ITGB2 LEP LYPLA2 MTDH MTUS1 OXCT1 PGD PIBF1 PLIN3 PLXNB2 PMS1 PRSS22 PSMG3 PSMG4 PTGR1 RCC1 RNF168 SEC31A SERPINB1 SHD SORD SPAG1 THTPA TNFRSF17 TP53BP1 TPD52L2 TRIM21 TRIM24 VSIG2 ZFYVE19

Column: 41423_2024_1195_MOESM10_ESM.pdf-6-FOXJ3
Genes (48): ACY1 AHNAK AIFM1 AMIGO2 ATRAID BCL2L15 CAT CD55 CDSN CHCHD10 CXCL5 DECR1 ERP44 FABP5 FAM3D FNDC1 GPR15LG GSTM4 HEXIM1 HSPB1 IGSF3 IKBKG IL1RN JPT2 KLB LETM1 LRRFIP1 MESD MTHFD2 NCS1 NHERF2 OBP2B OGFR PDIA2 PDP1 PLAU PPIF PRDX5 PRKRA RNF4 S100A13 S100A16 SDC1 SHH SNRPB2 TBCB TEX101 TPRKB

Column: 41423_2024_1195_MOESM10_ESM.pdf-7-FEN1
Genes (49): ACADSB AMOTL2 AP3B1 ASPSCR1 BLMH CCAR2 CD200R1 CD46 CENPF CLEC6A CNPY4 DBNL ECHS1 ENTPD2 ERP29 F11R FDX2 FKBP5 FOXO3 GATD3 GMPR2 GSTP1 IFNGR1 IGBP1 IGSF8 IL17A KRT17 L1CAM MDGA1 MNAT1 NAA80 NAGK NMI PALM PEBP1 PEPD PSCA RAB33A SLC44A4 STAMBP STAT5B TARM1 TBCA THAP12 THOP1 TMCO5A TOP2B TPK1 VEGFC

Column: 41423_2024_1195_MOESM10_ESM.pdf-8-TAB2
Genes (49): ACTN4 ADGRE2 AKR7L AZI2 CALB2 CALCOCO2 CCL4 CD70 CERT1 DCTD DCTN2 DCTPP1 DNPEP DPY30 ENTR1 EPHA10 HAVCR2 HHEX IL16 IL1B L3HYPDH LILRA4 LILRB2 LMNB2 LYAR MANF MCEMP1 MDH1 NECTIN1 NHLRC3 NIT1 P4HB PARP1 PHLDB1 PLA2G4A PPP1R9B PROK1 RAB10 RP2 RRM2B S100A4 SH3BGRL2 SNU13 SPRY2 TBL1X TXNDC5 UROD VSIR YTHDF3

Column: 41423_2024_1195_MOESM10_ESM.pdf-9-CRKL
Genes (49): ACRV1 ADGRG1 ASAH2 C9orf40 CASP8 CD22 CD79B CHMP1A CRELD2 CRYBB1 DDC ENO2 FADD FBP1 GLRX HTRA2 IGF2R IGFBP6 KIFBP LGALS1 MAPK9 MPIG6B MVK MYCBP2 NUDT5 OPTC PAFAH2 PDIA4 PFDN6 POLR2F PON1 PRDX1 PSMD9 PTPRB RBM17 RIDA S100A11 SCLY SGSH SNAP29 SRC SSC5D STIP1 SUMF2 TGM2 TRIM5 TWF2 ZBTB17 ZPR1

Column: 41423_2024_1195_MOESM10_ESM.pdf-10-ITIH5
Genes (49): ACOT13 ACYP1 ADA AHCY ARID4B ARL13B ATP5F1D BATF BIRC2 CACNB3 CCL14 CD93 CORO1A CREB3 CRYZL1 CYTH3 DNAJA2 DTYMK DYNLT1 ENPP6 FAM3B FGL1 GGACT GGT1 GSR GSTT2B GTPBP2 IL4R IMMT ING1 LRPAP1 METAP2 NARS1 PAXX PDCD5 PIK3AP1 PLPBP PRTFDC1 QPCT RNF43 SCARB2 SIRT1 SUOX SYAP1 TCN2 TNFRSF11A TNFRSF9 TXNRD1 VPS4B

Column: 41423_2024_1195_MOESM10_ESM.pdf-11-CLMP
Genes (49): ACOX1 AHNAK2 ANXA11 ARL2BP ARSA CPA4 CSTB EEF1D ENO1 EPPK1 ESYT2 EXOSC10 FAM171B FARSA FUCA1 GBA1 GFAP GGCT GLOD4 HARS1 HMMR HNRNPUL1 IL2RA ITGB1BP1 KLK15 LCP1 LHPP LRP2 LYN NAMPT NT5C NUB1 PPCDC PYY RNF41 ROR1 SH2B3 SHMT1 SIGLEC8 SMPDL3A SRPX STX6 STX7 SV2A TANK TLR3 TOR1AIP1 TSNAX WARS1

Column: 41423_2024_1195_MOESM10_ESM.pdf-12-NID2
Genes (47): ABCA2 AGBL2 ALCAM APOBR ARAF ASAH1 BANK1 CA1 CASP3 CD300E DKK3 DNM1 DNPH1 DOK2 DRC8 DTX2 FUS GAPDH HK2 HMOX2 HSPA2 HYOU1 IL5 LTB MARS1 MECR MORF4L1 MYL6B NADK NFKBIE NUDT2 PAEP PDLIM5 PQBP1 RFC4 RILP RNF31 RRAS SAMD9L SCGB2A2 SCT SERPINB6 SWAP70 TPT1 UPK3BL1 VNN2 XIAP

Column: 41423_2024_1195_MOESM10_ESM.pdf-13-CNP
Genes (48): ADAM8 BCAT1 C1QL2 CCL3 CD99L2 CEP164 CHRM1 CLIC5 CNGB3 CNST CREG1 DBN1 DDX1 DHODH DYNLT3 ERBB4 FCN1 FKBP4 FUT8 GPRC5C GRSF1 HMGCS1 IL36G IQGAP2 LYSMD3 MICALL2 MSRA NHERF1 NOS1 NPM1 NPTN PARK7 PFDN4 PSTPIP2 RAB39B REG1B RHOC RIGI RLN2 RYR1 SRPK2 TBCC TFPI2 TIGIT UBE2L6 VASP VPS37A VTA1

Column: 41423_2024_1195_MOESM10_ESM.pdf-14-HCLS1
Genes (46): AGR3 AMIGO1 APEX1 CARHSP1 CBS CCL19 CDHR5 CR1 CTRC DARS1 DBH DNAJB1 DSG4 DUT F2R FCRL5 FYB1 GBP6 GPNMB HAGH HIP1R LELP1 LGALS9 LILRB5 LRCH4 LRIG1 MRPL24 NRP2 OPLAH PSME2 RAD23B RCOR1 RPE SCIN SCP2 SH3BP1 SLITRK6 TBC1D5 TIMP4 TMED1 TRAF3 TRIM25 TSC22D1 TXLNA TYMP XRCC4

Column: 41423_2024_1195_MOESM10_ESM.pdf-15-TMSB10
Genes (49): AMPD3 ARG1 ATG16L1 ATXN3 BID BIN2 BLVRB BSND CCDC50 CCS CHRDL1 CINP CRHR1 CRIP2 DENR DNAJA1 EGF EGLN1 ENTPD6 ERI1 ERN1 GFER GFRA2 GLRX5 GOLGA3 GPI IL25 KDR LARP1 LMNB1 LRRC59 LSM8 LYPD3 LZTFL1 MAX NFKB1 NUDC PDRG1 PILRB PNPT1 PRCP PRR5 PTPN1 RNASEH2A RTN4IP1 S100A14 SIRPA SNX15 VPS53

Column: 41423_2024_1195_MOESM10_ESM.pdf-16-CPPED1
Genes (49): ADD1 ASRGL1 ATP5IF1 BCHE BNIP3L CAPG CEP85 CIAPIN1 CLC CLIP2 CST6 CTBS CTRB1 DDT FAM171A2 FGFBP2 FLT3 GBP1 GCC1 GH1 GOLM2 GRAP2 IGF1R IRAK1 IRAK4 KHK LAMP2 LGALS8 MAVS MET MPHOSPH8 MYH4 NAAA NAP1L4 NT5C3A OTUD7B PHYKPL PMM2 PREB PTGES2 RANBP1 SFTPA1 SIRT2 SKAP2 SLC27A4 SUGT1 TDP1 TTF2 WASHC3

Column: 41423_2024_1195_MOESM10_ESM.pdf-17-SMNDC1
Genes (48): ACADM CCDC80 CDC27 CEACAM18 COMMD1 COX6B1 DPP7 DPT ESR1 GLP1R GOPC GRHPR HDGFL2 HMBS IFIT1 IGHMBP2 IL20RA IL2RG ILKAP KLK11 LCN15 M6PR MCFD2 MELTF METAP1D MST1 MYO9B NCLN NDST1 NDUFA5 NECTIN2 NTF3 OTUD6B PGR PRKCQ RNF5 S100A3 SDCCAG8 SDHB STX8 TDRKH TIMM10 TPBGL TRAF2 UBQLN3 VEGFB YARS1 ZNF75D

Column: 41423_2024_1195_MOESM10_ESM.pdf-18-RABGAP1L
Genes (49): ABL1 ANK2 APPL2 ARB2A ARHGAP45 BACH1 CBX2 CDH22 CFHR5 CHEK2 CLNS1A COMP COPE CTSH CWC15 DAG1 DDA1 DDX25 FASLG FBN2 FGF6 FLRT2 FXN GIMAP7 IDUA IL10RB LTBR LY9 MAD1L1 MED18 MRI1 NEDD9 OGA PACS2 PDZK1 PPME1 PXDNL RAB27B REG4 SBSN SEMA4D SEZ6 TNIP1 TRPV3 TSPAN8 TUBB3 VAT1 WDR46 ZNRD2

Column: 41423_2024_1195_MOESM10_ESM.pdf-19-TK1
Genes (49): ADAM15 ARHGEF12 CADPS CALCOCO1 CAPS CCL2 CCL7 CDC123 CDC26 CES3 CMIP DCXR DKK1 DNAJB6 FRMD7 IFNG IL13RA1 KIF20B KLRD1 LAT MB MORN4 MYL1 MZT1 NEK7 NFKB2 NFX1 NSFL1C PLG PPP2R5A PRDX3 PRKD2 RASSF2 RUVBL1 RWDD1 SAFB2 SLAMF1 SMAD3 SNX2 SOD2 STAT2 STX3 TAX1BP1 THBS2 TLR2 TNFSF11 TOMM20 TXN USP25

Column: 41423_2024_1195_MOESM10_ESM.pdf-20-CAMLG
Genes (49): AKT1S1 ATXN10 AXIN1 BAG4 C1QTNF1 CD101 CD72 CHM CLEC4D CLGN CLPP COX5B DTNB DXO EBAG9 ERBIN FGF9 GART GFRA1 GMFG HDDC2 IFT20 INPPL1 LACRT LRFN2 LTO1 NECAP2 NINJ1 NPTXR PBK PILRA PKD2 POLR2A PPIE PRELP RILPL2 SEPTIN3 SEZ6L2 SF3B4 SH2D1A SLC34A3 SMS SPART SUGP1 UNG USP8 VEGFD WFDC1 WWP2

Column: 41423_2024_1195_MOESM10_ESM.pdf-21-SLMAP
Genes (49): ADAMTS4 AP1G2 APBB1IP APRT ATOX1 ATP5PO BCAM BCL2L11 BCL7B CA3 CCDC28A CEACAM16 CGA CLSTN2 CPAP CRADD DDI2 DDR1 DNAJC9 GAS2 GLYR1 GPKOW GSN HNRNPK HPCAL1 HSP90B1 IMPG1 INPP5D IVD KIAA2013 LGALS4 LPCAT2 MOCS2 PDCD1 PDLIM7 PHOSPHO1 PLA2G15 PPM1F RSPO3 SEL1L SERPINA9 SNX9 SOWAHA SSB STEAP4 TIPE2 TLR4 TMPRSS5 ZHX2

Column: 41423_2024_1195_MOESM10_ESM.pdf-22-FKBPL
Genes (48): ACP1 APP BECN1 C1QA CACYBP CCND2 CIMIP4 CIRBP CLEC4G CPA1 CTSC DCTN1 DNAJB14 DTX3 FGF5 FMNL1 GABARAPL1 GCNT1 HRAS HSBP1 IGSF9 IL18 MAGED1 MINK1 MMP7 NCR3LG1 NECTIN4 NEO1 NFATC3 NGRN PFKFB2 PRKAG3 PRSS2 PRSS27 PSAP PTN PTPN6 RAB6A REEP4 REPS1 SAT1 SEPTIN7 SEPTIN8 TALDO1 TJAP1 TMED4 TMEM106A UNC5D

Column: 41423_2024_1195_MOESM10_ESM.pdf-23-SCRN1
Genes (49): ADH1B BMP4 BRK1 BTN1A1 C2CD2L CAMSAP1 CCL21 CCL28 CDC42BPB CDKN2D CETN3 CLSTN1 CX3CL1 DDHD2 DHPS DOK1 EFNA4 ERC2 FMR1 FUOM GJA8 GNE GPR158 HSPA1A IKZF2 IL6R KLK8 MSR1 MYH9 MZB1 PDE1C PEAR1 PPT1 PSRC1 PTRHD1 RAB6B SEPTIN9 SNAP25 SPINT1 STC2 TACC3 TFRC TGFA TGFB1 TIMP1 TMPRSS11D TNFSF13 TNFSF8 YY1

Column: 41423_2024_1195_MOESM10_ESM.pdf-24-EIF4E
Genes (48): ADAMTS1 AFAP1 ALPI ARG2 ARTN BDNF C1QTNF9 CCN3 CD207 CD6 CDC37 CHLSN CMC1 DLG4 DNAJA4 DNER ENDOU EVI5 FGR FUT1 GIGYF2 GLO1 HIP1 KCTD5 KITLG KLK12 LAIR1 LPO LRP2BP MEGF9 MYL4 NCR1 OGT PDAP1 PDGFRB PLA2G7 PPM1A PSME1 PTTG1 RGS10 RNASE1 SCGN SFRP4 SLIRP TARS1 THSD1 TMEM25 VASH1

Column: 41423_2024_1195_MOESM10_ESM.pdf-25-SSC4D
Genes (49): AARSD1 AMY2B ARHGEF1 ARSB B2M BMP10 C8B CD164L2 CD244 CEP170 CNTNAP4 CTHRC1 CTSD CXCL17 DAPP1 DGKA DSCAM DYNC1H1 ELAC1 FCRL3 FGF3 GALNT3 GASK1A HGS INHBB ITGB7 KLK1 LEO1 LY6D MAP1LC3B2 MAP4K5 MORF4L2 NENF NRCAM PAG1 PAGR1 PDIA3 PHACTR2 PON2 PSG1 REG1A SMAD2 SPRING1 STC1 TFF1 TLR1 TP53 TTN ZNF174

Column: 41423_2024_1195_MOESM10_ESM.pdf-26-ACRBP
Genes (48): ACP5 AMOT APOD ATXN2L CASP2 CCL27 CHRDL2 CNTN3 CUZD1 DCC DKKL1 EDF1 EDN1 FOXO1 GIT1 GNAS GYS1 HNF1A HSDL2 IDS IFNGR2 IL20RB IL33 INPP1 IZUMO1 MORC3 NCAN NCF2 NFU1 NFYA NMT1 NOS3 NT5C1A PCYT2 PPP3R1 RAB44 RABEP1 RAP1A SPOCK1 TCL1A TEF TFF3 TOM1L2 TSC1 TXNDC15 UBE2B UBXN1 YWHAQ

Column: 41423_2024_1195_MOESM10_ESM.pdf-27-BAG3
Genes (48): AHSA1 AP3S2 ATP6V1D BRAP CD99 CEP43 CFB CST1 EDEM2 EHBP1 FGF19 FLI1 FSTL1 GDF2 GGH GRP HLA-A HS1BP3 HSD11B1 HSD17B3 IGFBP2 IL17F IMPACT KAZN KIAA0319 KIF1C KIR2DL2 LAMA1 MAEA MFAP3L NRXN3 OMD PCBP2 PI3 PPP1CC RAB2B RBFOX3 RPA2 SATB1 SERPINH1 SNCA SPINK6 ST13 TADA3 TBR1 TG TSPYL1 VTI1A

Column: 41423_2024_1195_MOESM10_ESM.pdf-28-INSL3
Genes (49): ADGRB3 ADGRV1 BACC1 BLOC1S3 CALB1 CC2D1A CCL13 CD5L CHCHD6 CLEC2L CNTNAP2 DNAJC21 EDDM3B ENPP2 FGFR2 GAGE2A GTF2IRD1 HLA-DRA IL18R1 ITGBL1 ITPA LDLRAP1 LPA MMUT MNDA MTHFSD NPC2 OFD1 PDE4D PI16 PLXDC2 PRDX6 RECK SCPEP1 SELENOP SERPINA5 SKAP1 SNX5 SUSD1 TBC1D17 TCP11 TGFBR1 TIA1 TPSAB1 TRIAP1 UGDH VASN VSIG4 XCL1

Column: 41423_2024_1195_MOESM10_ESM.pdf-29-NFATC1
Genes (49): ADAM22 AKT2 ALMS1 ANGPT1 ATF4 BCR BTN3A2 CHAC2 CHAD COMMD9 DHRS4L2 EDAR ENO3 FCRL1 FGF16 HJV HPGDS IL3 IL6ST IL7 IMPA1 LILRB4 MGMT MMP9 MRPL58 MUC13 MYO6 NEFL NGFR NPDC1 OMP PADI4 PLCB2 PRC1 PSMD1 PSMD5 PTPRN2 RBP2 REG3G SELPLG SERPINA3 SIGLEC10 SNCG STAB2 TGFB2 TMED8 USO1 WASF1 WNT9A

Column: 41423_2024_1195_MOESM10_ESM.pdf-30-TPMT
Genes (47): ADGRD1 AFP AMDHD2 ANGPTL2 ANKMY2 C5 CALCA CLSPN COL9A1 CRYGD DDAH1 DENND2B DNMBP DTD1 EIF5 EVI2B GNPDA1 GSTA1 GUCA2A HADH IFNW1 IL17RB IL2 ITPR1 KLK10 MAPK13 METAP1 MIF MTSS1 MYBPC2 NPTX1 PECR PRTG PYDC1 PZP SERPINE2 SERPINI2 SH3GLB2 SHPK SOX9 STX1B STXBP3 TMPRSS15 TREM2 UBAC1 VWA5A YAP1

Column: 41423_2024_1195_MOESM10_ESM.pdf-31-FGD3
Genes (49): ADAMTS13 CA11 CA8 CASC3 CASP7 CCL17 CD248 CGN COL4A4 CPQ DRG2 EGFLAM EIF2AK3 EIF2S2 ESM1 ESPL1 F11 FAM20A FES GID8 GNPDA2 IFI30 IFNLR1 IL17RA IL3RA KLK4 LHB LMOD2 LTA MAN2B2 MAPKAPK2 NXPH1 PMCH PNLIPRP2 PPIB PRAME PVALB RAD51 RNASET2 RTKN2 SCGB3A1 SLC51B SMC3 SOD3 SOST TNN TXNDC9 VSNL1 XPNPEP2

Column: 41423_2024_1195_MOESM10_ESM.pdf-32-SLURP1
Genes (49): ALDH2 AMN AOC1 ARMCX2 B3GAT3 BAG6 CCNE1 CD209 CD40LG CDH5 CHIT1 COCH CPOX DCTN6 DNAJB2 FCAMR GFOD2 HAVCR1 HSPB6 IL22 KDM3A KRT8 LIFR MAP2K6 MATN3 MKI67 MPI MUCL3 NEXN NID1 NPL NUDT15 NUP50 ORM1 PHLDB2 PPP1R12B PPP1R14D REXO2 RGL2 ROBO1 SAT2 SDK2 SPON2 STK11 SYNGAP1 TEK TRAF3IP2 VWC2L XG

Column: 41423_2024_1195_MOESM10_ESM.pdf-33-AGER
Genes (49): ACE2 AHSG AK1 ANGPTL1 APOC1 BGLAP CA6 CD80 COL2A1 CPB1 CRISP3 CRTAM EP300 FNTA GRK5 IFIT3 IGSF21 IL12RB1 IPCEF1 IRAG2 ITIH3 JMJD1C KRT6C LAMTOR5 LUZP2 MCTS1 MPO NCAM2 NFASC NME3 PCBD1 PCNA PKLR PLXNB3 PRG2 PRKAB1 PTGDS PTPRK REG3A RPGR RRM2 SELE SERPINA11 SERPINB9 SLC28A1 SLC4A1 SPINK1 SPRR1B USP28

Column: 41423_2024_1195_MOESM10_ESM.pdf-34-PTH
Genes (49): ACHE ATP1B3 ATP6V1G1 BRD2 BST2 C1QBP CA4 CCL20 CDH6 CES1 CFD CNTN4 COL1A1 COL5A1 CPXM2 CRLF1 CRNN CRTAC1 DAAM1 DBI DCBLD2 DCN DDX39A DPEP1 EPGN ESAM GADD45B GDF15 GMPR GPD1 GPHA2 IL10RA IL18RAP ITGAM KCNH2 MAMDC2 MRPS16 NXPH3 PCDH12 PIKFYVE RARRES2 SEMA3F SIL1 SMAD5 STAU1 SULT1A1 TSPAN1 TTR WFIKKN2

Column: 41423_2024_1195_MOESM10_ESM.pdf-35-TGFBR2
Genes (49): AAMDC ACE AGXT ATP1B1 ATRN BAX C7 CAPN3 CDC25A CLINT1 CLTA CLUL1 COMT CPB2 CRTAP EDA2R FIS1 FSHB GAD2 GP1BA HGFAC IL31RA INSL4 KLHL41 MAMDC4 MAP2 MAP2K1 MTIF3 MYL11 NAPRT NELL2 NOTCH3 NTF4 PAK4 PDCL2 PGLYRP2 PRDX2 RABEPK RBPMS SAP18 SCARF2 SERPINF2 SMOC2 SSNA1 TREH TSPAN7 UHRF2 VAV3 ZNRF4

Column: 41423_2024_1195_MOESM10_ESM.pdf-36-VPS28
Genes (49): ABHD14B ADRA2A ALDH3A1 AREG BTD CBLN4 CD3D CLEC3B CTNNA1 DGCR6 DLGAP5 EIF1AX EREG F12 F9 FHIP2A FZD8 GAMT GC HBQ1 HSD17B14 IL9 ISM2 KLK7 LBP LDLR LGMN LSM1 LTA4H MRC1 NBL1 OPHN1 PDZD2 POSTN PRSS53 PRUNE2 PTPRC PTPRH RANBP2 RELB RNASE6 SCN2A SERPINA7 SERPINC1 SIAE SLC39A14 SUMF1 TXNL1 VCAM1

Column: 41423_2024_1195_MOESM10_ESM.pdf-37-SNAPIN
Genes (49): ABRAXAS2 ACSL1 ART3 BABAM1 BRD1 C1S C3 CAMKK1 CLEC7A COL4A1 CPLX2 CRELD1 CSF2 DLK1 DMD F13B FABP3 FXYD5 GAST GBP4 GP2 HEPH ID4 ITIH4 JAM3 KIAA1549L KIR3DL2 LILRA5 MMP10 MMP15 MMP3 MOG NDUFS6 OXT PDE5A PDGFRA PIK3IP1 PLA2G2A ROBO2 RPS10 SERPINF1 SHBG SMTN SORCS2 SULT2A1 TF TIE1 VWF WFDC12

Column: 41423_2024_1195_MOESM10_ESM.pdf-38-TAFA5
Genes (49): APOB ASGR2 ATP2B4 BCL2 BMAL1 C1QTNF5 C2orf69 CD1C CD27 CD33 CD48 CPTP DOC2B FLT3LG GFRA3 GGT5 GH2 GUCY2C ICAM4 IL7R INSL5 LCN2 LRRN1 MASP1 MFAP3 MMP13 NEDD4L NPHS2 OMG PCDH7 PGM2 PLAUR PM20D1 PPP1R12A PTPN9 RBPMS2 RNASE4 ROBO4 SCN3B SEMA7A SFTPA2 SIGLEC1 SIT1 SKIC2 SPRED2 TACSTD2 TNFRSF4 TXK ZBTB16

Column: 41423_2024_1195_MOESM10_ESM.pdf-39-PMVK
Genes (49): AOC3 ARHGEF10 ASS1 BCAN BPIFB2 CALY CD36 CDH17 CFI CNTN5 CXCL1 DAB2 DEFB116 DSG2 ENPEP EPHA1 EPHX2 FKBP1B FOSB GORASP2 HLA-E IL24 ITGA6 KLK3 MANSC4 MLLT1 MRPL52 NCK2 NELL1 NGF PBXIP1 PSMA1 PTPRR PTPRS RAC3 RTN4R S100G SAA4 SELP SERPINA1 SIRT5 SLAMF6 SLIT2 SPTLC1 STK24 TARBP2 TIMP2 UPK3A VSTM2B

Column: 41423_2024_1195_MOESM10_ESM.pdf-40-SCGB3A2
Genes (47): ADAMTSL4 AFM AMY2A AP2B1 ARHGAP30 ATP6V1F BMPER CACNA1C CASP10 CCL22 CD276 CSDE1 ECHDC3 FABP6 FGF2 FZD10 GP6 ICAM2 IDI2 IL13RA2 KLKB1 MME MRPL46 MUC2 MYL3 NCAM1 NLGN2 NPTX2 NRGN PDCD1LG2 PFDN2 PNMA1 POF1B PRR4 S100P SCN2B SCN3A SERPING1 SMOC1 SUSD5 THRAP3 TNFRSF13B TNFRSF6B VGF WFDC2 WFIKKN1 ZNF830

Column: 41423_2024_1195_MOESM10_ESM.pdf-41-KIF22
Genes (49): A1BG AMFR ANXA5 ASPN CD2 CD300A CD74 CDHR2 CDK5RAP3 CES2 CFHR4 CSPG5 CST3 DPP4 ENPP5 ERBB3 FABP1 FGF21 GNGT1 GRIK2 GSTA3 HDAC8 HMGCL IGF2BP3 IL12B IL1R1 IL34 IL36A ITGAX LEPR LYVE1 MMP12 NPPB NTRK2 OSBPL2 PALM2AKAP2 PCDH9 PLIN1 PON3 PRKG1 PRND RLN1 SCRG1 SERPINA4 SLITRK2 ST3GAL1 TNFRSF10C TNFRSF1B UBE2Z

Column: 41423_2024_1195_MOESM10_ESM.pdf-42-COQ7
Genes (46): ADAMTSL2 AMBN ANGPTL7 APOA1 AZU1 BPIFB1 C1GALT1C1 C6orf58 CD163 CLEC5A CREBZF CRYM CST7 CTSF CYTL1 DCLRE1C DCUN1D1 ECE1 ENOX2 EPN1 EXTL1 F2 FCRLB FGF12 GAD1 GSAP IL21R INHBC ITM2A LPP MAN1A2 MDK NAA10 NDUFB7 NOTCH1 PGLYRP1 POMC PRSS8 PVR RGMB SERPIND1 SPINK2 TDO2 THBS4 UMOD VCPKMT

Column: 41423_2024_1195_MOESM10_ESM.pdf-43-PCDH1
Genes (49): ABO ADA2 ARNT C1orf116 CEACAM6 CFC1 CTLA4 CXCL13 CXCL14 ERVV-1 FAP FGF23 FSTL3 GHR GIPC2 HBZ HDAC9 HRC HRG IFNAR1 IL1RAP IL20 IL36R INSR LILRA6 LRIG3 MANSC1 MEP1A NFE2 NPY PLA2G10 RAB11FIP3 RAB37 RBM25 RIPK4 RNASE10 SIRPB1 SLC12A2 SMPD1 SNX18 SOD1 SORBS1 SSH3 TFAP2A TPPP2 TSHB TST ULBP2 VIPR1

Column: 41423_2024_1195_MOESM10_ESM.pdf-44-SDC4
Genes (48): ACAA1 ADH4 AIF1L ANGPTL3 ANXA10 BHMT2 C1QTNF6 CCL16 CNDP1 COLEC12 CTSE CTSO DCDC2C EIF5A ELN ENOPH1 ENSA FRZB GAL HAO1 IL17C IL19 JAM2 MED21 MEGF10 MLN MMP8 NFIC NUDT10 OGN OLFM4 PAMR1 PCDHB15 PKD1 PRAP1 PRL PRTN3 REN RICTOR SCARF1 SERPINA6 SMARCA2 SMPD3 TAP1 TCTN3 TNFRSF1A TREML1 ZP3

Column: 41423_2024_1195_MOESM10_ESM.pdf-45-SLC13A1
Genes (49): ACTN2 APOL1 ARFIP1 BCAT2 BHLHE40 BNIP2 BST1 CDK1 CEP152 CEP350 CLEC10A CLEC1B COL3A1 COPB2 EFEMP1 FOLR3 GALNT2 GBP2 GCLM GZMA HMCN2 IFNL1 IGLON5 IL18BP IL22RA1 ISM1 ITGA11 KRT5 LIPF LRRC38 NRN1 OSTN PLEKHO1 PNLIP PROC RARRES1 RBP1 RGS8 SCGB1A1 SSBP1 TCN1 TNFRSF14 TNFSF9 TNR TYRO3 UNC79 VAMP5 YOD1 ZP4

Column: 41423_2024_1195_MOESM10_ESM.pdf-46-NME1
Genes (48): ANXA3 ARF6 ARHGAP5 ATF2 ATXN2 BCL2L1 C1RL CASP1 CASQ2 CCER2 CCT5 CD82 CD83 CELA2A CETN2 CLASP1 COL15A1 CSNK2A1 DIPK1C EDNRB EPO FCGR2B FCGR3B FGFR4 GUK1 HIF1A ICAM3 IL12RB2 IL4 KRT14 LYPD1 MBL2 MFAP5 MYOM3 NPPC PLTP PROCR PTH1R RET RTBDN SCG3 SERPINI1 SEZ6L SLK STAM STX5 TIGAR VWC2

Column: 41423_2024_1195_MOESM10_ESM.pdf-47-NRTN
Genes (47): AMBP ANKRD54 ASGR1 ATG4A CALCB CCL15 CCN2 CDH23 CEACAM3 CEACAM8 CFP CKB CLSTN3 CNTN1 CRHBP CRYBB2 CSF1 DCUN1D2 DNAJC6 DPP10 DRAXIN DSC2 EFNB2 FCER2 FCN2 FGA FLT1 GNLY HPSE IGFBP3 IGFL4 IL2RB KIT NFAT5 NMRK2 NOMO1 NOS2 PECAM1 RAPGEF2 RPL14 SFRP1 SRP14 TMEM132A TNFRSF8 TP73 TRIM26 ZBP1

Column: 41423_2024_1195_MOESM10_ESM.pdf-48-CDH2
Genes (46): ALDH5A1 ARID3A CD200 CD300LG CD3E CD3G CFH CILP CPXM1 CSF2RB DNM3 DPEP2 EFNA1 F10 FCER1A FLT4 GABARAP GIP GIPC3 HTR1B ICOSLG IL11 IL15RA KLRB1 LRTM1 MCEE MEGF11 MFAP4 MTPN NEB NPHS1 NPR1 ODAM PPBP SFTPD SIGLEC9 SLITRK1 SOX2 SPARCL1 TBC1D23 TIMD4 TNFSF14 TOP1 TP53INP1 TYRP1 USP47

Column: 41423_2024_1195_MOESM10_ESM.pdf-49-DLL4
Genes (47): ACTA2 ADAMTS16 ADGRE1 AKT3 BRSK2 BTC CA7 CABP2 CACNA1H CCL24 CD226 CD38 CHGA CLEC4M CNPY2 CNTF CRACR2A CTF1 DDX4 EVPL FAM13A FOLH1 FTCD GABRA4 GAS6 GLT8D2 GZMB HYAL1 ITPRIP JCHAIN KLF4 MAP3K5 OTOA PALM3 PLCB1 PTPRZ1 RALB RBP7 RETN RNASE3 SCG2 SPON1 SUSD4 TNFSF10 TRDMT1 UXS1 VTCN1

Column: 41423_2024_1195_MOESM10_ESM.pdf-50-SPTBN2
Genes (48): ALDH1A1 APCS BAMBI BRD3 BRME1 CDAN1 CDKL5 CEACAM20 CEBPA CGREF1 CHL1 CORO6 CRX CSF2RA CTSS CYP24A1 DNAJB8 EPHA4 FCGR2A FN1 FOS GATA3 GLI2 GRN HEPACAM2 IGFBP4 IL32 ITIH1 KCNC4 LCAT LRG1 LRTM2 LYZL2 MAPT MEP1B MMP1 MRPL28 MYOM2 PENK PIGR PTEN RANGAP1 RASA1 SPINK8 TFF2 TNFSF13B TPSD1 VSIG10

Column: 41423_2024_1195_MOESM10_ESM.pdf-51-RRP15
Genes (48): ACVRL1 AGR2 ANGPT2 APOH CA12 CD8A CEACAM21 CLEC12A CLEC4C CPA2 CXCL16 CXCL9 DEFB118 DPP6 DUSP29 ECI2 FABP9 FCAR FETUB GALNT5 HS6ST2 ISLR2 ITGAL ITGB6 KIRREL1 KLK13 LAYN LILRA3 LY96 MAP1LC3A MAPRE3 MEPE MYOM1 OLR1 PAFAH1B3 PGLYRP4 PSMC3 RASGRF1 SAG SEMA6C SERPINB5 SH3GL3 SIGLEC15 SIGLEC6 SLC39A5 SPESP1 TGFBR3 TJP3

Column: 41423_2024_1195_MOESM10_ESM.pdf-52-BPIFA2
Genes (49): ACAN ANKRA2 APOA4 ATP1B2 ATP6AP2 B3GNT7 BCL7A C1R CCL11 CCL26 CD300LF CEMIP2 CLU CNTN2 CPE CR2 CYB5A DAND5 DAPK2 DDX53 DMP1 EIF2AK2 ERCC1 FGF20 FH GPC1 GPR101 H2AP HTR1A IGDCC3 LAIR2 LAMP3 LILRA2 MIA MSTN NAGA NUBP1 PAIP2B PARD3 PBLD PDGFC PDXDC1 PITHD1 QSOX1 SLA2 TNFRSF11B TNFRSF21 TNXB TPP1

Column: 41423_2024_1195_MOESM10_ESM.pdf-53-MYOC
Genes (49): ADCYAP1R1 AIF1 ANG APOF APOM ARHGAP1 ATP1B4 CD300C CD84 CDNF CDON CEBPB CFHR2 CLEC1A CSF1R CSF3R DGKZ DUOX2 ECSCR EFCAB14 EHD3 EPHB6 FABP4 FAM3C FBLN2 FKBP7 GP1BB GZMH KYNU LAMB1 MINDY1 MSMB NXPE4 PCDH17 PCSK9 PLA2G1B PLAT PLB1 PROS1 SLAMF8 SMPDL3B STX16 TERF1 THPO TMOD4 TOP1MT TPPP3 TSLP VIT

Column: 41423_2024_1195_MOESM10_ESM.pdf-54-GLB1
Genes (48): ADAM23 B4GALT1 B4GAT1 BGN BLOC1S2 BMP6 BOLA1 C4BPB CASP4 CCN4 CD177 CD28 CDH4 CELA3A CLEC14A CRIPTO CSF3 CXCL6 DUSP3 ELAVL4 FCRL6 FOLR2 FURIN HEBP1 IL17D IL33R KHDC3L KIRREL2 NOP56 PCARE PKN3 PPM1B PTK7 PTX3 RAB3GAP1 RBP5 REST SESTD1 ST6GAL1 ST8SIA1 STXBP1 TMED10 TNNI3 TPM3 VCAN VSTM1 VSTM2L WAS

Column: 41423_2024_1195_MOESM10_ESM.pdf-55-SPINK5
Genes (45): AGRP APLP1 ART5 C1orf56 CANT1 CCL18 CCL23 CD4 CDH15 CDHR1 CEACAM1 CTSB CTSZ CXCL3 DNLZ ENTPD5 FGF7 FKBP14 GFRAL GIPR GP5 GPC5 HBEGF ICA1 ICAM5 IL31 IL5RA KAZALD1 KLRK1 LSP1 MAGEA3 MERTK MPRIP MTSS2 NUCB2 PALLD PGA4 PRRT3 PTPRM RSPO1 SNED1 SPARC TNFRSF12A UROS VSIG10L

Column: 41423_2024_1195_MOESM10_ESM.pdf-56-LRRC37A2
Genes (47): ADAM12 ADGRF5 ADIPOQ AGRN BEX3 BLNK BRDT CACNB1 CBLN1 CCDC134 CELSR2 CHGB CLEC11A CPVL CSNK1D DIPK2B DOCK9 ECM1 GDNF GIMAP8 GM2A GRIN2B IGDCC4 IL1R2 INPP5J KEL KLRC1 KLRF1 LECT2 MARCO OSM PCOLCE PF4 PGF PLXDC1 PRG3 PSAPL1 RELT RNF149 SEMA3G SIGLEC5 SYTL4 TET2 TIMP3 TNFRSF13C TRIM58 TSPAN15

Column: 41423_2024_1195_MOESM10_ESM.pdf-57-SELL
Genes (47): ADAM9 ADAMTS8 ADAMTSL5 ADM AIDA BOC CA5A CD160 CHP1 CSH1 CTSV CXCL12 DKK4 DLL1 FGFBP3 FRMD4B FST GGA1 GHRHR GKN1 GLA HGF HS3ST3B1 IGFBP7 IL10 KIR2DL3 KIR2DS4 LIF MANEAL MYBPC1 MYH7B NTRK3 PAM PAPPA PODXL2 PTP4A3 SHC1 SHISA5 SPINK4 SPP1 TCL1B TMPRSS11B TPSG1 TREML2 VEGFA VMO1 WASF3

Column: 41423_2024_1195_MOESM10_ESM.pdf-58-SCARA5
Genes (43): AKR1C4 APOA2 C2 CASP9 CBLIF CCL25 CCL8 CD34 CD5 CD7 CEACAM5 CLEC4A COL24A1 CRH CRISP2 CXCL10 CXCL11 EGFL7 FCRL2 GALNT10 GALNT7 GHRL GPA33 GPIHBP1 GPR37 HS6ST1 IGFBPL1 IL15 KCNIP4 KIR3DL1 LEFTY2 MN1 MSLN MUC16 PLXNA4 PNLIPRP1 PSPN S100A12 SCN4B TNFRSF19 TRIM40 UPB1 WIF1
